Source: Rummagene, which extracts columns of genes from supplementary tables. Genes are given as human symbols even where the study used another organism, and not in the table's order.

Genes (11): ALOX5, MT-CO1, MT-CO2, ALOX15B, PTGDS, IL6, IL1B, ALOX15, ACTB, TNF, ALOX5AP
Column: mmc1.pdf-4-gene_name

Paper: PMC10797193
